Paper: PMC12398550
Gene lists read by software from the paper's tables and supplementary files (Rummagene). Names were converted to human gene symbols, whatever the organism studied; row order is not kept.

Column: 41467_2025_63279_MOESM3_ESM.xlsx-S1-Supplementary_Table_1
Genes (379): TCEAL9 PTGES3 ECHS1 CNPY2 UQCR11 EPHB1 PLPPR1 EEF1D RAB11B MED4 CRYAB SNRPB TOMM20 TRA2B MRPL1 BEX5 ATP6V1E1 CYP51A1 CTNNB1 ACTR3 HNRNPM ARGLU1 HSPA5 APBB2 DHX36 MRPL18 BEX1 DYNC1LI1 HNRNPA0 PPP4R2 GOLIM4 GPATCH11 GPD1 GTF3C1 ARPP19 MRPS11 IFI27L2 VAMP2 SIRT2 RABAC1 PAPOLA TMEM14C CIAO2B RANBP2 CTTNBP2 NAE1 PSMD4 METAP2 EXOC6B ZNF827 OLIG1 KMT2E COX5B CCT6A SMDT1 TCEAL4 PSMD9 SYMPK SPCS3 UBXN1 MDH2 SEL1L NDUFB10 USP33 ATL1 PCDH11X NOC2L PHB1 MPC2 PPP1CB MRPL3 UTP11 ATP5MK ATP6V0E2 CDC42 RASGEF1B PKN2 BZW1 TIMM13 PRMT2 EIF5A FRMD4B YIPF3 SLC44A1 MT-ATP8 RPL18A EDF1 MTX2 PLCG2 UBL5 HNRNPA3 ATG12 ACTG1 CCDC47 FAM32A PRPF6 MYL12A BEX2 RERE LSM7 EIF1B ATP5F1E GABARAPL2 ANAPC5 PMP2 HNRNPH1 PTGDS MCRIP1 PDGFC SRSF3 CXADR ATP5IF1 FIBP CBX3 COX16 C6orf62 RBMX YBX1 NDUFA3 TMEM126B DPM3 PHYHIPL HACD3 TCEAL8 MLF2 ATP5ME PDGFA LRRC75A SCG5 HIF1A GPR155 MICOS13 TCF7L2 TSC22D4 FYN TKT NKAIN4 ATP6AP2 ZCCHC10 DMAP1 UBR2 PSMA7 DPYSL2 ARL2 CRIPT NDUFV1 DHX29 COPE PFN2 PABPC1 TSC22D1 SUGP2 RAB33A ORMDL1 ARPC2 COL9A1 NKTR CLDN11 RBBP7 H3-3A PEBP1 HMGB1 DYNC1I2 TUBB4A COMT TMED9 SOX4 LRP1B RSBN1L EIF1AX SNX13 COX8A PPP2R2A ZNF462 ACTB UPF3A NDUFB7 PHPT1 RTN3 PRMT1 SNRPB2 HSPA8 HP1BP3 TBCA SELENOS NDUFS6 STMN4 HLA-A CDC37L1 GPX4 ATP5F1B CD81 THAP5 CAMLG DNAJA2 PUF60 SMC5 RAB9A HSPA1B ATP1B1 NMT1 DNAJB1 LRPAP1 TUT4 MYO6 SCN3A NDUFA10 PSMD8 DLD MDM4 TUBB2B SET SMC3 LRCH3 CHCHD2 HSP90B1 DNM3 PPA1 MAP2 WSB2 SNRNP27 MRFAP1 INSR SNRNP70 NBR1 HSP90AA1 GLTP PABPC4 NDUFA11 GNAI1 RTKN ZFC3H1 PSMD14 MBTPS1 NDUFS8 SKIL HSPH1 LARP7 SELENOH NRDC ANGPTL2 UBA1 SPCS1 RRP15 SEC11C CLINT1 RSRC2 TRA2A LAMTOR1 PRDX4 NME2 LMAN1 ATP6V0B EIF1 KHSRP RPS10 ZNF106 PCDHGB6 TMCC3 CSMD3 PSMD1 RAP2A ANAPC11 PCMT1 SLC25A4 RPRD1A DHRS7 ARRDC3 SBDS AP2B1 PFDN1 COL20A1 MARCHF1 NUDCD2 PET100 RAD50 SRSF10 COX7A2 LHFPL3 TMED4 CDC42SE1 OAZ1 CYCS TUBA1A ATXN7L3B DCTN1 MICAL3 RPL28 CHORDC1 ERLEC1 PRDX1 PFDN2 SAFB UBXN4 SOX11 PACC1 HMGN2 NUDC USP46 MTPN RPL18 EID1 PRDX5 RPLP2 AP2S1 CD151 FARP2 POU3F3 H1-4 RALGPS2 CDC37 TTC14 SUB1 RSRP1 PAFAH1B3 VPS28 PCDH15 SLC25A3 USP11 COMMD9 SAT1 SLIRP DRAP1 RFTN2 KDELR1 RIOK3 FAM177A1 RPS15 SRSF1 ASAH1 LEPROTL1 RAB2A PTBP2 FUS GNG12 SRP14 NDUFB1 KATNBL1 HSPA9 GNG7 FXR1 ATP6V1F BSG LYRM7 ABCF1 AHI1 BCAS1 ZNHIT1 PRKDC NTM MRPL43 RAB14 C1orf56 NSD1 YWHAE RPL8 SEMA5A PTPRZ1 EEF2 TXNDC15 MARCKS SLC25A6 MTSS1 VDAC2 TCF25 TUBB4B EIF3G CCT4 NDUFB11 GRID2 RPF2 RPS29 UBC PTMA UCHL1 NDUFA5 SH3BGRL DCTN3 CTBP1

Column: 41467_2025_63279_MOESM3_ESM.xlsx-S6-Supplementary_Table_6
Genes (1147): KLHL4 RNF170 GGCX BCAS1 ENOX2 KAZN PHGDH HPRT1 PDE1C PPP2R2B HSPA2 EPB41L2 KIF6 RPLP2 ATXN1 EXOC6B KLF13 IL6ST CYTH1 AGAP3 ZNF280D DYNC2H1 ZCCHC24 LDLRAD3 UTP23 TRIM2 AHI1 MKRN3 SQLE PRKACB TMEM132C APLP2 HEG1 ZNF208 IMMP2L PI16 PPFIBP1 RPL3 KIAA0586 CARS1 FAM13C SLC44A1 ADGRB3 LRP6 ADGRL3 EPS15 CTDSP2 XYLT1 ZBTB20 SLC24A2 KCNJ2 GRIA4 SMURF1 PRUNE2 CNTNAP4 SDCCAG8 RAP2A KDM5A PTK2 RPSA NDUFAF6 TRAPPC10 RPS2 CRADD HSP90B1 CLASP2 COPA SRP14 EIF4G2 MLLT3 ANK3 TUBB2B UBL3 PIR HSPB1 ELAPOR2 RTN4 CAST AARS1 AIG1 B4GALT5 SERINC5 VSTM2B PLA2G4C TAF7 HYCC1 PTGES3 DDX24 ARHGAP21 PSEN1 CIRBP ANKRD18A PRR5L HINT3 PBX1 STIP1 SLC22A17 STOX2 CNTNAP2 SGPL1 HTATIP2 TMEM184B CLIP4 IFI16 TMEM125 GSN DNAJB6 RAB14 CDKN1C ARID5B ATP6V0E2 JAZF1 PDE5A APBB2 SEMA4B PTPRD FKTN HLA-A SEMA3B PCGF5 ATP10B LRRC58 MAPK10 GALNT10 CRB2 KIF13A SELENOW ZNF483 RPL19 ELOVL5 IWS1 ZBTB16 ADAMTSL3 COBL SRGAP2 POU2F1 BTBD9 CDKN1B PSMA7 LDB3 WBP2 EIF1B DHCR24 TMEM63A OGT SFMBT2 KCNIP4 CDH12 PLPPR1 MAP1LC3B IGSF11 MAP2K4 MYO5A RPL38 LURAP1L PSRC1 TLE4 SPATA6 ROBO1 PTPRK IRF2BP2 TP53TG5 PTPDC1 MAPT WHRN DDX6 ZNF135 YY1 TMEFF2 TPST1 RASSF8 GTPBP6 CORO2B IKZF5 LPIN1 RNF10 PRPF38B SUGT1 USPL1 GRM3 UBA52 ERBB4 HSPA4 AZIN2 PLPP4 SORCS2 KHDRBS3 SH3TC2 NCAM2 SLC6A1 SIPA1L1 HNRNPF RAPGEF5 TAF1D RPL23A PSD3 UBE2B TTL TXNDC15 RASGRF2 ANAPC16 HERC1 SCLT1 ZNF281 MT-CO1 CCDC6 LUC7L2 CCT3 FDFT1 LARP1 RPL6 UTY ST13 TAFA5 PSIP1 EVA1C PLS3 ARHGEF2 KLHL42 SYT14 NCOA1 FXR1 GPI DHFR ANKRD12 PRDX1 SNX30 DNAJC6 SNX25 PTOV1 TDRD3 MT3 CDK5RAP2 ART3 INVS CMTM5 ZNF189 TOX3 TUBB4A ABCG1 RPS18 HES6 HMGCS1 TTC1 SVIP PRKRA ZFAND5 KLHL21 MBD5 BMPR1A TSC22D1 NICOL1 CHORDC1 SEMA5A PADI2 AP3B1 STARD7 FNIP2 ZNF248 LMTK1 SNX29 MLH1 TRA2B TXNRD1 CHD1 ANKRD40 PPFIA2 ADAMTS18 SEMA4C CDC14B COMMD10 LMF1 RSRP1 TENT4B RASAL1 SF1 CDH13 NHLRC3 EIF5 FEM1B NUP210L CCT6A GLDN RHBDL2 CUL3 RAD21 FGD4 PPM1H BABAM2 MYO1E LAMA2 EDA USP40 STMN1 NAV3 PDS5B NR1D2 FGGY KIF27 STAT2 FBXO32 ATG10 PTPRM BAALC PANK3 RNASE1 KEL NACA KCNH8 HSPA1B RASA1 TTC7A ARHGEF7 CTNNB1 CYREN ALCAM TMPRSS5 NAALADL2 INO80D PDE4B EXOC7 RPL30 CERS6 LINGO1 DAAM2 CCT4 DCC DNM1L PRR18 NFASC BRD2 CCM2 ARHGAP17 CARNS1 SHMT1 PLEKHG3 VPS35L GATAD1 ENOX1 UHMK1 BARD1 JAM3 AOPEP HIP1 TRPC1 FGFR2 SPOCK1 STARD13 RPS27A MFGE8 SOD1 KAT6A RNPC3 MYO15B TARS1 MT-ND1 PRKX ITGB3BP ATP5MC2 LSM14A CHRM5 VRK2 CES4A SLC13A3 NECTIN3 FUBP1 PLPP1 SGIP1 OSBPL1A MAP4K3 NUDC WWOX PLCG2 MAX SGK1 GAS7 LRRC7 NOP56 RYR2 HSP90AA1 MAP1LC3A FNBP1 COL9A2 SSH2 HAPLN2 HHIP MXI1 GPR37 MEF2A KIZ METTL15 RPL7 RPS23 DNER AUTS2 SLC31A2 FRMD5 STPG2 PRKCQ RPS25 ZNF706 SLC26A3 GPX4 DDHD1 KAT2B ARRB1 MID1IP1 NRXN3 AZIN1 PHYHIPL PAAF1 MCU TXNIP XPO7 NTRK2 ZNF24 CNTNAP3 XPO1 PPP2CB RASGEF1B GTF3C3 MAL NALCN FRMD4A ZNF407 FKBP5 TUBB SLC38A9 SPATS2L ENDOD1 UVRAG SRGAP2C SCCPDH BCAS3 RPL8 TANC1 PRTFDC1 NOP58 SKIC8 KIF21A ZFP36L2 ZMYND8 OCLN CALN1 HECW2 NEK7 PLPP2 ACTN2 GIPC2 ATP2C1 RALY OTUD7B GREB1L SIK3 GRID2 ITPRID2 HMGCR ARID4B HERPUD1 SEMA6D ZNF365 BICRAL CENPP RBPJ AFF1 IKZF2 FBXL3 TLK1 CREBBP SASH1 SMG5 SRSF7 SEMA6A CLU SAMD4B ZFYVE16 MDN1 GAB1 CREB5 GFAP PPCDC ADAP1 KIF1A SEM1 ZDHHC20 CCNI HSD17B7 TSGA10 HNRNPA2B1 PDXDC1 PNISR NAV1 TRIM9 MSMO1 GABARAPL2 RCAN2 LCORL ENPP4 DMD CFTR MRPS6 SARAF RPS7 KCNJ10 FAU GOLGA4 GJB1 RPL10 SERPINI1 HP1BP3 MT-ND2 ZCCHC2 RAB11A INPP5F RPS20 KLHDC1 TRPM7 RAB3GAP1 PTN AHCTF1 TRAPPC9 HSPD1 PRPF40B PLEKHA7 PEBP1 ZNF536 HLCS ASNS LCOR ALMS1 HSPA8 COLGALT2 UBE2D3 UGGT2 DDX5 EEF2 PPP2R5A MT-ND4L RPS8 GALNT15 DYRK1A KLF7 MTUS1 HYDIN PCNP SVEP1 CSMD1 FOXO3 RACK1 TRIM26 KLHDC2 RALGDS S100PBP SCD5 EMSY PLEKHA6 L3MBTL4 CHD7 ASPA HERC4 EDIL3 KLHL24 UBB SQSTM1 ARHGAP1 NLK ZMAT1 SH3D19 KLF6 SAFB2 PDE4D CCDC7 APOLD1 IBTK GRIK4 CREBRF SREBF2 FAM107B GMCL1 CUEDC1 ST18 TMPO MSI2 ITGB1BP1 IDI1 PCBP1 RPS5 MVP EIF2S2 CRYL1 SIRT2 FKBP4 ZNF608 RANGAP1 RPL10A GKAP1 DNAJA1 DYNC2I1 PIGC SC5D RAB30 GPR137C MAPK1IP1L RSRC2 NUDT9 SHROOM4 DLC1 PRKN HIPK2 SNRNP70 MIB1 AVEN TMEM135 AHSA1 LIMA1 LRRC37A3 FOXO1 PCSK6 SRPRB TMTC2 HID1 ZIC1 TFEB GPATCH8 MRPL19 TRPC4AP NTM EVI5 RECK SLCO3A1 HERC3 PRKD1 NMT1 CRBN BOK YWHAQ ADAMTS4 NRBP2 LRP4 NLGN4Y TBC1D22A WASHC3 LHFPL3 PLEKHH1 SOS1 TECPR2 MORF4L2 PPP2R3A DDX3Y PPFIBP2 CD63 MXD1 SLC5A11 PNN UNC5C MALSU1 PITPNB FAM228B CDK14 TMCC3 SHTN1 TAOK3 MBOAT2 PARP6 FOS SUMF1 NSRP1 ATG4B FDPS USP15 PPP1R12B FNBP4 LSS REPS1 RNF217 PRKCA HBP1 TPT1 TKT ENPP2 DLG2 GLCE USP9Y MAP4K5 STAT3 PLPP3 EFR3B RPL35 CLCN6 SAMD4A COL9A3 EXOC4 HHATL UCHL1 SNX2 TF PPIL4 TTLL7 PFKFB3 NEO1 RHOA DPH6 LRRC28 OSTF1 NAIP CGGBP1 DEK HS3ST5 TBC1D15 MT-ND3 SH3BP5 DOCK5 PPP1R21 ZSWIM6 RPLP1 LGR4 PDE7A DNAJB2 CERCAM TAB1 WAC DTNB PKD2 ZNF462 CDH20 ATP11A RPS27 SLC4A8 RPL37A CLK1 SETD5 PSAT1 RPS15 NECAB1 STMN4 ARMCX4 MTCH1 MGST3 MOG ACTR1B PWWP2A THUMPD2 RNF152 MAT2A TJP1 CWF19L2 HIBCH DDIT4 CDK6 TUBA1A TECR SET ZNF106 JADE2 UBR2 ZNF780B PNRC1 RIN2 ALDH2 MAG ITFG1 SNX19 RAP1GDS1 PCBP2 ABHD3 KIF5B BEX2 RNF220 DOCK3 ZBED5 EPHX1 PABPC1 ALDH3A2 RPL28 CDK13 ASAP1 RPS24 CMIP SUMO1 HSPA12A PWWP3A BRSK1 CENPC IL1RAPL1 NOL7 TCP11L2 AK5 MAP4 ARHGEF37 RPS4X CCDC59 FHIT SORBS1 ST6GALNAC3 ASTN2 DYSF SLC38A2 CNTN3 MT-CO2 WWP1 TNIK SNX3 CFL1 RPL27A SPARC HSPA9 RGL1 ZNF708 PDLIM5 POC1B SLAIN1 EXT1 ATF7IP DSTN ANKUB1 PLCL1 KIAA1755 FAM124A GPBP1 HSPA1A PTP4A2 ARHGAP12 RETREG1 HMGB1 B2M TMEM165 SH3PXD2B AFF3 MBNL1 TUBA1B RHOBTB3 TMEM65 MOBP C12orf76 PDS5A EIF4A2 ERBB3 TCF25 CCPG1 CORO1C SRRM1 STK38 RNF169 FGFR1OP2 KANSL1L NEK3 ZEB2 ADD3 RPL15 LDLRAD4 IQCJ-SCHIP1 PAPOLA RPS11 KIAA0930 WSB1 RPLP0 CA2 TM7SF2 RPS16 NCOA2 TOP1 RHOU RPS27L MT-ND4 WWC2 PIK3C2B AZI2 DSE HNRNPU CD9 RPL11 VMP1 MKNK2 BCO2 LDLR TPTEP2-CSNK1E RMND5A CRYBG3 ATF4 INPP5A PHIP NUFIP2 TMED5 PRNP GRAMD2B DENND5A XRRA1 CNOT6L UNC79 CCDC122 ACYP2 OPALIN MFSD6 SNAP23 DDRGK1 FUS PPM1K PALM2AKAP2 PHACTR1 ENOSF1 IFNGR1 UACA SGCD GLUL ZNF521 RPL7A ELMO1 CADM2 IARS1 ASAP2 EFCAB7 ITPKB PHC2 PTBP2 FANCC MYO6 THRA SREBF1 ST3GAL4 CEP170 CCT5 MIPEP ORC4 UBQLN1 ANKRD36C RAB11FIP4 PEA15 CAMSAP2 NAA16 RSBN1L CRYAB RPL32 FOLH1 LIPA CNDP1 ATP1B3 ARAP2 YPEL3 PLLP EIF1AX GAB2 NDUFS2 ARHGAP5 CCDC200 TCP1 MORC3 ELP2 EEF1A1 ACACB KCNMB4 KIAA0319L MBP PLXDC2 DIPK2A CERT1 PGAP1 PIP4K2A OGA YWHAG THBS2 ARPP19 LRP1B DOCK7 WDPCP HGSNAT RAD51B NSMCE2 DCAF5 RAB3IP IMMP1L PTPN13 HECTD4 SNX9 LSAMP IVNS1ABP DPYD MTMR7 PLIN3 FRMD4B FTH1 CNBP CTNNA3 DUSP10 RPS19 OLIG2 ZNF347 YARS1 NUCKS1 PTAR1 SGMS1 ST3GAL5 BANP SIK2 BHLHE41 RANBP17 NINJ2 YBX1 PRMT2 SF3B2 FAAH TIAL1 SLC22A15 ANK2 WWP2 DNAJA4 ZNF577 COL4A5 FADS1 RRAGD FAM227B GNAQ PPP2R3C PKP4 ANKRD28 ACER3 RPL13A ANO4 SRGAP3 INSYN2B NDUFB4 DBI PSAP MOB3B FTCDNL1 IRS2 FAM221A SLC27A6 PLOD3 SLC20A2 RPS3 RPS12 RAB11FIP2 TMEM144 EIF1 CSF1 RPL13 KLF9 PDE4DIP ITGA2 RPL36 SNCA TIMP2 LPGAT1 RPS29 BORCS5 MPP2 CALM1 DNAJB1 DSEL RPL41 PLEKHA5 KLHL5 ZNF609 ZNF680 PIM3 TSC22D2 PMP2 DOP1A FTL FANCL FBXL7 SELENOP BAG3 SRCIN1 CDH11 CSMD2 KTN1 PLEKHG1 MORF4L1 RPL18 FBXL17 AMER2 CTNND2 CMSS1 INSIG1 PHLDB1 NDE1 PRMT3 PPP6R3 ZDHHC9 TSPAN15 AKAP6 REPS2 IGF1R YPEL2 ACTG1 LPAR1 ZRANB3 PNPLA8 NFKB1 HSPH1 CACYBP ZNF83 PPID LRPPRC RPL21 PPP1R16B MITD1 ACSL1 DENND2A FSCN1 PARD3B ADAM9 SORL1 HSP90AB1 ANLN RPS9 R3HDM2 MSH2 KDM3A SCFD2 MT-ATP6 HSPA4L DOCK4 ZKSCAN1 LARP7 RPS14 CRIM1 SEC14L5 DPP6 ENSA POLR2F UBC MT-CYB MPDZ ELAVL3 KDM5D S100A1 MRPS5 PSMG4 N4BP2L1 PIKFYVE QTMAN CAB39L ELF2 CDKL1 GRID1 POGZ ATP2B4 CAMK2D DYNLL1 CDC42BPA SERTAD2 DGKD QDPR SLC48A1 TCF12

Column: 41467_2025_63279_MOESM3_ESM.xlsx-S7-Supplementary_Table_7
Genes (1503): TUBA1A VDAC3 TMEM50A ZSCAN18 MT-ND4 IPO5 DHX15 RPS27A HNRNPA2B1 DAPK2 VAPA ERGIC2 RAB21 DOCK4 KLK6 PHLPP1 IGF1R ZNF208 TFEB TMSB4X CTNNA3 SCAPER ATXN7L1 PTPRM PLCG2 SNX29 PIEZO2 LAMP1 NCAM1 GAREM1 RB1 ARL8A RPS12 GOLPH3 IKZF2 FAM124A RPL37A BPTF HAPLN2 ZNF302 ANKRD10 CNP SQSTM1 RPS24 STK3 DDIT4 TCF12 ZNF780B TNKS AMPD3 ENO1 CCT5 GJC2 DDX1 ATP10B RACK1 REEP3 L3MBTL4 AGAP1 CHRM5 TRAPPC12 DDX3X MCPH1 ZFR BABAM2 CSGALNACT2 SH3D19 TMEM59 LIPE CAMK2D CADM1 TCF4 FKBP8 AK5 RGCC WWP2 EPM2AIP1 APP PRKRA VPS35L NSMCE2 ST13 YWHAE TSC22D4 CYP2J2 KLF9 COL19A1 GSTO1 DDX5 RPL7A NRBP2 GCC2 TMEFF2 LARP6 IFIT3 NALCN FADS1 CNTN3 PNPT1 TIAL1 C1GALT1 RNF13 KIAA1755 TBC1D22A SRSF10 HADHB VCP RSRC2 SMG6 ANKRD26 FGD4 TLN2 P4HA1 RBM25 NUP210L PTTG1IP GKAP1 TM9SF3 SCG5 SNX9 CREBBP HSPB1 FOXO1 XRCC5 PIK3IP1 UNC5C TBCK MITD1 MAP7D1 S100B STAG2 NDUFV2 STPG2 RNF114 HLTF CD55 GAPDH PGAP1 CADM4 FAF1 NDUFV1 LANCL1 ERBB4 BCL2 COPS2 CAND1 GRHPR LURAP1L NPEPPS FAM193B MVB12B HNRNPR BRD4 KDM5A DDX18 ABCA2 RFTN2 ATP6V0B DBI HIP1 MSMO1 DPYD MT-CO1 PPP2R2A SGCD RAD23B KAT6B GPR37 DSEL PLPP2 LRRC1 TMEM235 CRYAB FASN SLC25A3 AGO2 CLASP2 HSPH1 SLC6A15 RPS16 STX7 SNX2 TSGA10 ACSL1 EFNA1 PSMA7 SEC14L5 RAB11A PPIL4 GNAS CD47 YWHAZ PREPL ABHD17A HSPA5 MYRIP NSRP1 HES6 AMD1 PER3 DNAJB6 ANKRD36C ELAVL3 PURB CRADD HNRNPU WASHC4 TTYH1 UBR3 CDH20 R3HDM2 MAPKBP1 INSR CNBP TTC7B GPRC5B RPL11 TAF3 LSS SOBP FNIP2 RPS6 UBA52 ATRX RPL3 CALN1 STX8 UBE2R2 CALM1 BOD1L1 TMEM259 SCARB1 INVS HNRNPH1 WDPCP KLHDC2 HHATL HNRNPC CTNNA1 SAR1B CSE1L CD9 LTAP1 CPQ MPC1 ARL17B APOO PTPN13 SHC4 POU3F3 MAP1B BDP1 PCBP1 MTMR10 NPC1 HSD17B12 TCP11L2 DYNC2I1 RBM6 TMEM117 SH3KBP1 ZNF652 SMG7 ARRDC3 CCDC66 KANSL1 HBP1 EPRS1 ELF2 ACYP2 RPL4 ATP2C1 RPS7 PITHD1 ENAH ARPP19 CNTNAP3 CNTNAP4 NAALADL2 HMGCS1 HYDIN MACF1 PHF20 PPP4R3B CSRP1 ALMS1 SLCO1A2 USP14 WAC ADAM9 CEP170 NEK1 APBB2 HSPA8 STARD13 CD63 RASA1 SGCE ALDH6A1 PAPOLA SRCIN1 PRKAR2A ANAPC5 PCNP CORO1C COMMD10 ZNF565 GAK ATOSA CPM MTUS1 SH3BP5 CALD1 ZFYVE16 RPL5 MARK2 MYO5A ACTB SLC35B3 DDX3Y HPRT1 ANKRD44 EPC2 FUBP1 CEP350 RAB11FIP3 EIF5 ZBTB16 ERBB3 GTF2H2C MAPK8 FRMD4A SELENOI CDKN1B PPFIA2 HIVEP2 AFMID HSPA2 TRIQK EML2 AHSA1 TALDO1 NOP58 MEIS1 ATP1A1 UCHL1 C6orf62 SYT11 DIS3L2 ADGRB3 UBL3 IWS1 COL18A1 WWOX DNAJA4 EIF4B GNAO1 METRN ZNF708 MKNK2 PLD3 LAMP2 ARID1A SCD5 ANKRD12 IFI16 GRM3 DDRGK1 GLUD1 PON2 FBXO7 TRIP11 DOCK5 SH3YL1 ERMN RELCH GALNT7 TPT1 FBXL7 LMBRD1 NAV3 TRPM6 MBNL2 MAPK8IP1 SYNE1 HERPUD1 PJA2 FCHO2 HLA-A RPS20 SKI NUDT9 BCL6 PHGDH GPR75-ASB3 KLF6 LMTK1 UGGT2 BCO2 MT-ND1 OGA PSRC1 SLC25A13 LUC7L PEX5L TAFA5 UTY DNHD1 RTN1 ADD3 ATXN2 ANP32A AFDN FOLH1 CD164 KLHL4 FNBP1 RPS29 MAP1LC3B FARP2 PABPN1 CCNL1 IPO13 MT-ND5 TMEM165 GALNT1 USP40 GPX4 HSD17B4 RAPGEF3 TNRC6A SETBP1 PCGF5 MCF2L2 CUX1 ITGAV SLC39A6 TRIM23 KATNIP NAIP ARL6IP5 RAD21 PDE5A TAF7 LINGO1 XRCC6 STEAP1B ATP1B1 B4GALT5 QDPR RPS19 PDE4DIP RHOBTB3 NFIB ATOX1 ZER1 CLIP4 MICAL3 PPA1 IL6ST MRFAP1 UBE2G2 MDM4 LRRC37A3 HSP90AA1 UPF2 CCT3 HSP90AB1 ZFAND3 PDXDC1 NRDC CREB5 CIRBP MAN2A2 KCTD3 NUP133 RPS25 PSIP1 TIAM1 MYO18A EIF3E SET ARMH4 DLG2 PHC2 RABL6 CNOT1 RPSA B2M CMTM4 CDK17 DSCAML1 ITM2B JAKMIP2 HNRNPH3 PKP4 MKRN3 NKX6-2 PIK3C2A ENPP2 SELENOP GRIA2 MYL6 KCNMB4 FIGN ST3GAL4 PRPF38B EIF4G2 NRXN2 CPLANE1 MTCH1 GATAD1 TANGO6 RNF149 ATXN1 YWHAB FAM120B RPTOR SOS1 NAA16 NR1D2 PPID WDR37 MT-CO3 ANKRD36 KLHL32 APLP1 ANKRD40 SUCLG1 CDK8 KIF6 RTN4 RPS9 CTIF TUBB2B TANC2 CLEC16A PHIP TOP1 RPL6 APOD CLTA INPP1 TAF1D ZSWIM6 CCNI N4BP2L2 HDAC9 STMN1 NT5DC1 UBXN2A RNH1 PIR STMN4 ZNF207 GOLGA4 UACA CARHSP1 ARID5B RPL27A HMGCR GTF2H2 PWWP2A SLC38A9 LHPP AMER2 POMGNT1 ERBIN USP32 STXBP3 RPS4X CDC50A TMTC2 CCDC92 ATP9B EPB41L3 SEC23A VTI1A MGA MOSMO MAN2A1 CERCAM ZBTB35 RPL18 GGCX COPA DDR1 YARS1 ANKAR CD81 PIP4K2A SCARB2 SLC11A2 CRYBG3 ASPA CCDC6 MGRN1 CFL2 RPS18 MAPT APIP BSG KCTD8 NKAIN2 CENPC TBCD TECPR2 ATP5F1E CHCHD3 RPL13 APLP2 WDSUB1 TUBB4A FBXL20 KMT2A CRBN TRA2B TNRC6B ZNF397 PPFIBP1 SLC35F5 ZNF280D LARGE1 CHCHD2 MPRIP SPIDR KDM3B RPS6KC1 SIRT2 SRP14 MFSD6 SLC30A10 TMTC4 PLEKHB1 CLK1 SRSF7 AIF1L EFCAB7 KLC1 BCAS1 PIM3 BEX2 TF ITGA2 PSMB1 ARAP2 LRRC58 GPHN PPM1H EXOC6B SSBP1 AZIN1 PMP2 PDIA6 ERCC6L2 PNISR SLC22A17 DYNC1I2 MAPK1IP1L UHRF2 ZNF462 IDI1 ST18 ANKRD11 CARNS1 UBR2 LPP LRP4 PRRC2C SH3GLB2 SLC48A1 TLE4 AP3D1 NFASC PIGC CACYBP PMP22 RNF141 DACT3 TPTEP2-CSNK1E ITPKB PIAS4 ZC3H15 SRP9 SUB1 PSEN1 CSMD2 GATAD2B RPS11 NICOL1 SERINC5 GPI RPL21 KDM4B GMCL1 RPLP0 MID1IP1 TMEM230 ADAMTS18 RPL38 MALSU1 CDH12 BAG3 PDE1A CD22 UBC OTUD7B CTNND2 AASDHPPT ALDH2 PPIA IFNGR1 FBXW4 TUBA1B EIF4H CD46 MDN1 KIAA0586 RPS5 SPOCK1 RUFY2 CNDP1 SSNA1 CAST KLHL28 SLCO3A1 RBM39 BEST1 ZSWIM5 CDH19 CNKSR3 ARMH3 SGPL1 CASD1 CCDC82 EIF1AX FHIT RPL10 TNPO1 GLCCI1 MYO9B RAI14 RPL7 OMG SERINC3 AKAP8L LRPPRC DPP6 SLC27A6 PRUNE2 DNMT3A CCT6A ART3 MAP2K4 MOB3B CTTN BACE1 MYRF TIMP2 RASGEF1B ATP6V0E1 TCERG1 YWHAQ SREBF2 SCD HECTD1 MATN2 ZNF407 KIF13A TSC22D2 SPCS2 GTF2IRD2B CSDE1 RPL32 ACTN4 BEX4 SRSF11 NACAD MAP4K5 FOXO3 SERINC1 EHBP1 SLC26A3 SAT2 PRP4K RBM5 TMT1A HSPA1A LRRC63 TERF1 CSMD1 LENG8 SRP54 DHCR24 ELP4 MT-ND2 HSPA1B AARS1 RNF111 GIT1 SELENOW NUDC SNAP23 LRRC7 SFT2D1 SUN2 HNRNPDL RPS2 SLC5A11 TXNRD1 NFIX SGK1 ELOVL1 SNX3 SIPA1L1 CREBZF TULP4 CACNA2D1 CBR1 ARHGAP12 MT-ND4L OSBPL1A HSPA4L SLC44A1 PPP6R2 CYLD PEA15 CERS6 CRLF3 EVI5 DOCK3 RPS23 IVNS1ABP MORF4L1 GNB1 SARAF EMC10 SRRM2 NOVA1 SFPQ NTM TGOLN2 STAM DNAH17 CTSF TFCP2 GTF2IRD1 UFL1 BHLHE41 MYLK NAE1 FTO WBP2 CA2 MT-CO2 DAD1 ELMO1 MOSPD2 DST MCMBP FAM222A NSD1 SLC4A8 DNAJB2 GABARAPL2 NDUFS2 ELAVL1 GRID2 EPB41L2 FKBP5 FUS MANBA FTH1 TRIM2 NAV1 PPM1K OGT MAPK14 EYA3 RANGAP1 FIS1 FAM222B TECR ELP2 VWA1 CCAR1 SEC22B LPIN1 SPATA6 CTNNB1 TMEM65 RPLP2 AKAP19 PEBP1 SGCB USP33 DSTN HMGN3 SLC25A27 PPP2R5A JAKMIP3 GOLGA7 HDGFL3 ERI3 CERS4 SHROOM4 NINJ2 SMARCA5 GPATCH8 H3-3B UBB USP9X DYRK1A TTC17 LGR5 SMCHD1 AP3B1 BAIAP2L2 UQCRC2 FAM193A SYNGR2 RBBP6 PLEKHB2 RPL23A LRIG1 COMT ZNF536 ATP5ME ZBTB7A GLS PDLIM5 TMPO SETD2 NCOA7 PIBF1 SCRG1 WSB1 LRRTM3 DIP2B LMF1 SLC45A3 DPYSL2 PABPC1 PRDX1 PCMT1 RPL15 BUB3 EPHB2 ATP5MC2 SQLE ITGB1 PSD3 GALNT2 RPRD1A TMEM144 LGALS3BP REEP5 UFSP2 COX4I1 LRP1B SNRNP70 TPPP ASNS RRAGD RAB28 ADAM10 HEPN1 HSPD1 PRMT2 PBX1 SYNDIG1 SEM1 RPS27L SETD4 RO60 TMEM87A NPRL3 CELF1 PTMA MORC3 SEC62 ENOX1 PHACTR1 SRSF6 FTL HERC2 PHACTR4 TRMT11 RICTOR KLHL24 STIP1 MT-ND3 COP1 BCAS3 C11orf58 ARNT2 RPS3 FDFT1 MSL2 SC5D SCFD2 GSPT1 FBXL3 ATP2B4 DDX46 INO80D UTP23 HNRNPL SLC39A11 SCCPDH MFF RNF220 PDCD4 ZMAT1 GATM SHMT1 DEK EEIG1 CUEDC1 PHLDB1 PACC1 PLOD3 ATP1B3 EEPD1 NDRG2 TNRC6C NCKAP1 SKIC8 XPO1 CES4A PALM2AKAP2 USP8 ADNP ZHX2 GOLGB1 LGI3 CCDC59 ASAH1 COLGALT2 SUMO1 SFSWAP PSMB7 RPL29 TARS1 ROGDI TMED4 EIF4G3 RAC1 CLASRP MIB1 LRP2 CIAO2B SORBS1 STAT3 RTKN CAPN7 UBE2K BBS9 RPL28 TUBB NFIC BAZ2B NECTIN1 UBQLN1 INPP5F GBF1 CDK5RAP3 FAM221A KIF13B XRRA1 CEP290 GSTP1 CRTC3 PSMG4 EFHD1 PRPF8 CHORDC1 RPL14 EEF1D NCOA1 MRPS6 FRMD5 HIPK2 RAP1B KDM6A EVA1C PLD5 ZNF483 RNASE1 CHKA RNF144A PDE8A RPL35 RABAC1 DCUN1D1 ADARB2 SLC25A29 INF2 SNX24 ZNF680 ACSL3 NCKAP5 NDUFAF6 CDKL1 RHOA SELENOO TTLL7 C1orf122 PGK1 CADM2 PI16 PLCL1 RPL10A CLIC4 LDB3 TIAM2 SVIP EID1 LIN54 CAPZB TRMT13 EML1 RNF130 PPP1CC TBC1D15 TTLL11 UBE2B WDR41 RPL19 BTBD9 TPD52 ARFGEF3 PDS5A PIGF ZFAND5 TTC3 DOCK7 KCNIP4 PPP2R2B PRKD1 LDLRAD3 TP53TG5 UMAD1 NDUFB2 ZDHHC20 RPS14 DNAJB1 MAPK8IP3 PDGFA LDLR PPFIA1 DNER IRF2BP2 RAB11FIP4 HINT1 HSPA9 ADCY5 TOB2 KLF7 CHADL GNG7 DLC1 CEP97 RALGDS TRIM13 GJB1 RPL36 SMOC1 OSBP2 H2AC6 PALS1 PTOV1 NDUFB4 ARHGAP35 TPST1 C1orf52 SHTN1 BLTP1 CPEB3 SAMD4B RASGRF1 DHFR APOLD1 GCA TMBIM6 TBC1D12 SLC27A1 FBXO32 BICRAL SRRM1 CDKN1C COPB2 EIF5B PRNP PLXNB1 RALGAPA2 RPRD2 ATG2B RPS27 DAAM2 HSD17B7 SYPL1 DENND1A FOS ANKUB1 HINT3 KIRREL3 UBE2D3 KIAA0930 SIL1 MAP4K3 PHC3 POLDIP3 PWWP3A TERF2IP SKIC3 PSAP NSD2 DYNLL1 USP9Y HHIP BTF3 ASH1L SLX4IP RPL41 MT-CYB SLC24A2 IGSF8 FEZ2 BARD1 PLP1 SRSF5 CREBRF NEO1 PAQR4 BAZ1B DNM2 DRC8 TSPAN5 ANLN HSBP1 MOBP PPIG IQGAP1 ATP6AP1 UBN2 TOP2B GUK1 SEMA6A DAZAP2 HDAC4 STK38 COX19 HSPA4 CDH13 SERBP1 SGMS1 COMMD1 CLU ADD1 RPL13A MRPS5 SIPA1L3 KDM2A DNAJA1 SEMA4D MAP1LC3A LTBP3 LAMTOR1 PARP1 SERP1 ARHGEF7 PRR14L ATG4B PPP2CB SPP1 RNF115 TSC22D1 TKT ZMYND8 PDK4 ANO4 EEF2 SORCS2 CPSF6 CARS1 SAMD4A EHMT1 ZDHHC17 CANX SLC7A14 PRKCE SOX2 ABL1 MPHOSPH8 EIF4A2 RPS15 EIF2S2 HECW2 MEIS2 TTC1 TSC22D3 ZHX3 MXD1 DHX9 FKBP4 GOLM2 GLG1 RPL30 RORA TMED5 TOMM20 KIAA1958 GAB2 NDFIP1 BEX3 PGRMC1 POLR2F ELOVL5 ROBO1 RAB14 MAX ABCC5 RHOQ CDK5RAP2 SDCCAG8 NEK7 LUC7L3 ATF4 FDPS SLC12A2 CYP20A1 CCT4 FARS2 DDX6 ATP6AP2 ITPRID2 ENO4 GAB1 MMAB NRF1 XPO5 SPARC CLTC PDE4B MBD5 SERF2 PLPPR1 PLIN3 NCAM2 KLF13 DOCK10 BNIP3L SELENOT GLUL TMEM151A UBE2Z SF3B2 CKB PTPRF SIK3 PTGES3 ZFHX4 TCP1 RPL35A CTBP2 ZCCHC24 SSH2 PRR5L ATE1 CLOCK USP16 CFL1 IARS1 SEC11C MFGE8 NTRK2 RPL8 EEF1A1 UNC5B RAB18 GALNT15 TIMM23B NBDY EIF1 EIF1B SIK2 ACAP3 IKZF5 CCDC200 CCDC7 SPATA22 COXFA4 GSTK1 SBDS ENDOD1 ACIN1 SEMA4B MAP3K2 PRKAR1A ZEB2 EMC2 AKAP9 GRIK4 SRGAP2C SLC38A2 SETD5 CCDC88A CUL3 CERS2 FAU SYMPK BRD10 FNTA CNDP2 LRP2BP EVL GRIA4 HIP1R CMTM5 AHCYL1 CDK6 FXR1 PIGK ARGLU1 RPLP1 RPS8 SMARCA4 TSLIG1 PLXDC2 PNRC1 HMGB1 SMC6 NACA SKP1 SASH1 ZNF706 PDS5B SH3TC2 PCNX1 NME3 PLAAT3 ZC3H6 IRS2 ZNF721 WASHC1 PRR18 APPL1 DHCR7 PRKRIP1 MAG VEZF1 SGIP1 MT-ATP6 ARFGAP2 IQCK CHD7 MARCKSL1 CYP7B1 PCSK7 CDH2 ADAM12 ACTG1 UBA6 INSIG1 THADA CSTPP1 SLC22A15 ZC3H13 RAB11FIP2 CAMK2N1 ZNF529 YBX1 BNIP3 RSBN1L PPP2R3A TMEM98 ZNF609 NARS1 ANKRD18A DEPTOR MORF4L2 CALR MYH14 NDRG1 NAP1L4 PRKX TCF20 ST3GAL5 NDE1 COL4A5 ATP5F1B FEZ1 PTPRE SOD1 MGST3 TMEM258 LPAR1 CLIP2 LIFR IGSF11 GPM6B ALDH3A2
